Paper: PMC12785888
Source: Rummagene, which extracts columns of genes from supplementary tables. Genes are given as human symbols even where the study used another organism, and not in the table's order.

Column: elaf019.nxml-Table_3-Genes
Genes (19): ACSM3, CNDP1, CCNB1, DCAF13, HJURP, ASNS, APOC4, CYP2A7, PRELP, MT1H, FERMT2, MT1F, ZIC2, SULT1C2, GTSE1, RGS5, MMP1, ANXA10, CXCL14

Column: elaf019.nxml-Table_3-Unnamed_5
Genes (34): ACSM3, CD300A, TACSTD2, KBTBD11, PODXL, APOC4, ZIC2, RETREG1, PROZ, H3C10, HR, NEK2, SYNPO2, VIPR1, APOF, CDH13, CD247, CYP4A22, IGFBP5, SIPA1L2, RGS5, NDRG2, BBOX1, PDLIM5, FERMT2, SUV39H2, CAMK2B, H2AC17, SULT1C2, CCNB2, CXCL14, CYP4A11, SRD5A1, SLC1A2

Column: elaf019.nxml-Table_5-Genes
Genes (54): SEMA6D, RIPOR3, CDCA5, APOF, CXCL14, SRD5A1, SUV39H2, LYVE1, LRRN3, CFP, DBH, RGS5, CLTRN, DNASE1L3, CD300A, VIPR1, FXYD1, GLYAT, FOXP2, ZFP1, H2AC16, SOCS2, MARCO, DSE, TMT1A, CD247, GATM, ATOH8, ALDH6A1, CLEC4G, RETREG1, SIPA1L2, NUSAP1, IGFBP5, SULT1C2, IGFALS, PTPRD, SYNPO2, CDH13, PTH1R, PODXL, SLC27A5, H3C10, ABCA1, TMEM47, CDC25C, IGF2BP3, TLCD4, ECM1, CYP2C8, TDO2, H2AC17, ACSM3, PFKFB1
